Paper: PMC4673281
Gene lists read by software from the paper's tables and supplementary files (Rummagene). Names were converted to human gene symbols, whatever the organism studied; row order is not kept.

Column: oncotarget-06-21493.nxml--TF
Caption: E2F1, were enriched in the surrounding region of these DNA methylation sites (see Table **5**)  Results of the enrichment analysis of transcription factor motifs in the neighborhood of aberrant DNA methylation sitesMYCMAXUSF1TAF1USF2E2F1
Genes (6): USF1, TAF1, USF2, E2F1, MAX, MYC
